Paper: PMC7658391
Gene lists read by software from the paper's tables and supplementary files (Rummagene). Names were converted to human gene symbols, whatever the organism studied; row order is not kept.

Column: fgene-11-566928.nxml--Gene_B; Table_6.XLSX-GSE7390_GSE6532-Table_S6_The_prediction_results_of_each_samples_using_the_5-GPS; Table_6.XLSX-GSE2034-geneA; Table_6.XLSX-GSE4922-geneA
Caption: to obtain a subset of gene pairs with the maximum C-index. Five gene pairs (**Table 2**)  The genes information of 5-GPSOfficial symbolKIF20AHOXC4GDF15SEC61A2TROAP
Genes (5): BRD8, DCLRE1C, DNAAF1, MARCHF2, TAF1B

Column: fgene-11-566928.nxml--Unnamed_4; Table_6.XLSX-GSE7390_GSE6532-Unnamed_1; Table_6.XLSX-GSE2034-geneB; Table_6.XLSX-GSE4922-geneB
Caption: to obtain a subset of gene pairs with the maximum C-index. Five gene pairs (**Table 2**)  The genes information of 5-GPSOfficial symbolKIF20AHOXC4GDF15SEC61A2TROAP
Genes (5): GDF15, HOXC4, KIF20A, SEC61A2, TROAP

Column: Table_9.DOCX-0-Low-risk_group_VS_high-risk_group_p_0_05
Caption: mutation rates in the high-risk group than in the low-risk group (Figure 3B and **Supplementary Table S9**)  Click here for additional data file
Genes (15): ADAMTS9, CNOT12, DENND1B, F5, F8, FAM184A, FAT3, HMCN1, ITPR3, MLLT10, MOV10L1, NRXN3, OR5H1, PIK3CA, TP53

Column: Table_6.XLSX-tcga_mutation-Unnamed_0
Caption: into a low-risk group with 144 patients and a high-risk group with 75 patients (**Supplementary Table S6**)  Click here for additional data file
Genes (14): ADAMTS9, CNOT12, DENND1B, F5, F8, FAM184A, FAT3, HMCN1, ITPR3, MLLT10, MOV10L1, NRXN3, OR5H1, TP53
